Gene lists read by software from the paper's tables and supplementary files (Rummagene). Names were converted to human gene symbols, whatever the organism studied; row order is not kept.

Genes (34): ABCB1, ACTA2, ADIPOQ, ALCAM, ANPEP, ANXA5, BDNF, BGLAP, BMP2, BMP4, BMP7, CASP3, CD44, CEBPD, COL1A1, CSF2, CSF3, CTNNB1, EGF, ENG, ERBB2, FASN, FGF10, FGF2, FUT1, FZD9, GDF15, GDF5, GDF7, GTF3A, HGF, HNF1A, ICAM1, IFNG
Column: Data_Sheet_1.PDF-0-Symbol

Genes (37): HAT1, HDAC1, IGF1, IL10, IL1B, IL6, INS, INSR, ITGAV, ITGAX, ITGB1, JAG1, KAT2B, KDR, KITLG, LIF, LPL, MCAM, MITF, MMP2, NES, NGFR, NOTCH1, NT5E, NUDT6, PDGFRB, PIGS, POU5F1, PPARG, PROM1, PTK2, PTPRC, RHOA, RUNX2, SLC17A5, SMAD4, SMURF1
Column: Data_Sheet_1.PDF-1-Symbol

Genes (18): ACTB, B2M, HPRT1, PGK1, RPL13A, SMURF2, SOX2, SOX9, TBX5, TGFB1, TGFB3, THY1, TNF, VCAM1, VEGFA, VIM, VWF, WNT3A
Column: Data_Sheet_1.PDF-2-Symbol

Genes (10): BGLAP, COL1A1, CSF3, EGF, HGF, MMP2, NES, PPARG, THY1, TNF
Column: Data_Sheet_1.PDF-9-Gene_Symbol; Data_Sheet_1.PDF-12-Gene_Symbol

Genes (21): ADIPOQ, ALCAM, BMP2, BMP4, CSF2, GDF15, HAT1, IGF1, IL10, IL1B, INS, INSR, ITGAX, KAT2B, KITLG, LPL, NOTCH1, PDGFRB, PTPRC, SLC17A5, TBX5
Column: Data_Sheet_1.PDF-10-Gene_Symbol; Data_Sheet_1.PDF-13-Gene_Symbol

Genes (21): AP1B1, DKK3, EEF1G, EIF3F, EIF3H, FASN, FBLN1, HNRNPU, HPRT1, HSPA1A, KNG1, LOXL2, ME1, NAGA, PCBP1, PRSS23, RAB7A, RPS19, RPS8, SRSF1, THBS3
Column: Data_Sheet_2.PDF-0-Unnamed_3

Genes (16): ALDOC, ANXA6, CFI, COQ10B, CSPG4, CYCS, DKK3, HNRNPA2B1, ILF3, IPO5, LMNA, RCN1, SERPINE1, SET, SRSF7, USP14
Column: Data_Sheet_2.PDF-1-SERPINB1

Genes (21): APOD, CCT6B, CFL1, COL12A1, DDX17, EEF2, ENO3, HSPG2, KTN1, MTHFD1, MYG1, PSMA7, RPL35A, RRBP1, SEPTIN6, SIAE, SNRPN, SPARC, SPTAN1, STRAP, VASP
Column: Data_Sheet_2.PDF-2-ACTR3B

Genes (20): APEX1, CACYBP, CAPRIN1, CCN1, CRMP1, CTSC, EEF1D, EIF3G, GOT2, HNRNPH2, HNRNPU, HSPA8, LGALS1, MDH1, PGK2, PLCD1, PTX3, RPS25, SF3B4, VAT1
Column: Data_Sheet_2.PDF-3-METAP2

Genes (21): A2M, ACBD3, APOH, ARHGDIA, BGN, CORO1B, CRTAC1, DAG1, ELOA, FBN2, FERMT2, FSTL1, GOT1, HSPA4, MTPN, NPM1, PSMA3, QPCT, RPL19, RPLP2, TUBB
Column: Data_Sheet_2.PDF-4-LOC100856782

Genes (21): AFM, AFP, AKR1B1, CAVIN1, CD109, CFB, CLU, COL6A3, COMP, COPS4, CPE, DCTN1, GARS1, IGF2, ILF2, IQGAP1, MAPK1, OGN, PGLS, SCPEP1, SERBP1
Column: Data_Sheet_2.PDF-5-Unnamed_0

Genes (23): AHSG, AMBP, ARHGAP1, CPE, DNPEP, DPT, EEA1, EIF2S3, FETUB, FN1, GC, GDI2, HMGA1, HSP90AB1, ITIH3, PCOLCE, PLG, PLOD1, RPLP0, SND1, SWAP70, TPP1, VIM
Column: Data_Sheet_2.PDF-6-EPRS1

Genes (21): ACTR3, ALB, API5, DBI, DDX39A, EHD2, EIF4A1, FAP, GSPT1, HNRNPA1, KRT7, LGALS7B, MAP4, NUDC, OMD, PPP1R12A, SERPINF1, SLIT3, SPON2, TAF15, UBE2K
Column: Data_Sheet_2.PDF-7-ARPC1B

Genes (21): AKAP12, ARPC5, ASNS, CAPZA2, CCN3, COL6A2, CSRP1, EIF4A2, ERO1A, FKBP3, GGH, GPC1, ITIH4, NME1, PKM, PSMC2, PTGR1, THBS4, TIMP1, TMPO, TWF1
Column: Data_Sheet_2.PDF-8-BLVRB

Genes (21): ANPEP, C2, CLIP1, CNPY2, DDT, ITGBL1, ITIH2, MFGE8, MTAP, MVP, NUCB1, PRMT8, PSMA5, RAB2A, RPGR, SEPTIN9, SFPQ, STIP1, TNC, TPM1, VPS26A
Column: Data_Sheet_2.PDF-9-ARCN1

Genes (18): ARPC4, C1R, CALR, CAPZA1, CD44, COL5A1, CTSK, DBN1, NPEPPS, P4HA2, PSMA4, QSOX1, RPL10, RPL5, SOD1, SYNCRIP, VCP, WFIKKN2
Column: Data_Sheet_2.PDF-10-CCT4

Genes (18): ACLY, AK1, ANGPTL2, CCN2, CLEC3B, CLTA, CORO1C, CTSD, DES, ERP29, ESYT1, FN1, G3BP1, PFKP, PLOD3, PPIB, PSMA1, TXN
Column: Data_Sheet_2.PDF-11-NENF

Genes (22): AHNAK, APLP2, APOA1, BLMH, C1QTNF3, COL2A1, COPE, EFEMP1, EPS15L1, EZR, H2BC21, JPT2, MAPK1, NBL1, OXSR1, P4HA1, RAD23A, RPL28, SEC13, TLL2, U2AF2, USP5
Column: Data_Sheet_2.PDF-12-PSMD5

Genes (18): CLIC4, EIF3J, GNS, LAMB2, LTA4H, LUM, NARS1, NES, NME2, PLS3, PYGB, RBBP4, RBP4, RECK, SRPX2, TLN1, TPM3, TPT1
Column: Data_Sheet_2.PDF-13-Unnamed_0

Genes (20): ACTG1, ASPN, ATP5IF1, CDH11, COL1A1, DYNC1H1, GFUS, HMGB1, IGFBP6, LRRFIP1, MANF, PALLD, PLEC, PODN, RPL12, SDC4, SH3BGRL, STX7, TPM1, YARS1
Column: Data_Sheet_2.PDF-14-ZCCHC13

Genes (22): ANP32B, CAP2, CTSZ, EIF5A, FKBP10, FN1, HTRA1, MAN2B1, MFAP5, NQO1, PLOD2, PPP2CB, PSMA6, QDPR, RPS21, SERPINC1, SPTBN1, TAGLN2, THBS3, TXNDC5, WARS1, YWHAQ
Column: Data_Sheet_2.PDF-15-DCN

Genes (22): AIMP1, AP2A1, ATIC, CAMK2D, CANT1, CKAP4, EIF2A, ENO2, GSTP1, HYOU1, LARS1, LRP1, PRPF19, PSMB2, RPL3L, RPS2, SERPINA7, SUMO2, TJP1, TPM1, TXNDC17, UPP1
Column: Data_Sheet_2.PDF-16-HSPD1

Genes (21): ACO1, ANXA11, APOE, BMP1, CALD1, COL1A2, ELN, H1-2, H1-4, HSP90AA1, LAMA2, LMNB2, PDIA6, PITPNB, PSAP, PSMB1, PSMB5, RAB8A, RPL24, SERPINE2, TFPI2
Column: Data_Sheet_2.PDF-17-COPG1

Genes (22): ASAH1, CAPN2, CCT5, CKB, CLTA, CLTB, COL4A1, DPYSL3, EMILIN2, GDI1, HDGF, HNRNPUL2, LDHB, LOX, MYH14, MYOF, NUCKS1, PDLIM1, PSMB4, PXDN, RPS18, SDF4
Column: Data_Sheet_2.PDF-18-COL4A2

Genes (21): ARPC1A, CCDC80, CFD, COL5A2, DYNC1I2, ECM1, FARSA, IGFBP7, INHBA, LAMA4, NUCB2, PAPSS2, PGD, PSME1, RPL14, RPL6, SEC31A, THBS1, UBE2L3, UBQLN1, UGP2
Column: Data_Sheet_2.PDF-19-ITM2B

Genes (21): ABCF1, ACTB, COL1A2, DPYSL3, EIF4B, ENO1, FAM3C, FBLN1, FSCN1, HMGA1, HNRNPC, HNRNPR, IDH1, IGFBP4, LOXL1, LTBP1, NID2, PABPC1, PRDX2, PRMT1, UBA1
Column: Data_Sheet_2.PDF-20-Unnamed_0

Genes (21): AP2B1, AP2M1, CAP1, CBX3, CLTC, DBN1, GLOD4, GRN, HGS, HSPB1, IPO7, KTN1, LAMP1, MYH10, NPEPPS, PARK7, PGAM2, PODN, PSMB6, RNH1, TPM2
Column: Data_Sheet_2.PDF-21-QSOX1

Genes (22): ATP6AP2, C1R, CALM1, COPG1, CORO1C, EIF3H, EML2, ENO1, MMP2, MPZL1, NME1, PDAP1, PEBP1, PSAT1, RAB8A, RPS6, SH3BGRL3, SUGT1, TPI1, VAPA, VCAN, VCL
Column: Data_Sheet_2.PDF-22-EFEMP2

Genes (18): ACTR2, COL3A1, DSTN, EIF3B, EIF3D, FSCN1, HNRNPAB, ITGBL1, KHSRP, LCN2, LCP1, MYLK, PDLIM5, RDX, RPL15, RPL4, S100A10, SRSF1
Column: Data_Sheet_2.PDF-23-CAPG

Genes (23): AARS1, DDAH2, DPYSL2, FKBP9, GLO1, GSR, IMPA1, LAP3, MAP1A, MARCKS, P4HB, PDCD6IP, PPA1, PRDX1, PRKCSH, RAD23B, RPS7, RPSA, SEPTIN7, THOP1, UCHL1, VASN, XPNPEP1
Column: Data_Sheet_2.PDF-24-LMNB1

Genes (22): ALDOA, ANXA6, CALU, CAPZB, CARS1, CCT3, CDH13, CTSD, EIF3L, FLNA, GLUD1, IFI30, NUDT5, OLFML2B, PEPD, PGK1, PGM2, POSTN, PTK7, RCC2, RPS3, UBA2
Column: Data_Sheet_2.PDF-25-Unnamed_0

Genes (19): ACTN1, AEBP1, ANXA5, CANT1, CHMP4B, CYB5A, DBNL, DENR, DNASE2, H3-3B, HSP90B1, LRRC59, P4HB, PRKAR1A, PYGL, SERPINH1, TXNRD1, UGDH, WDR1
Column: Data_Sheet_2.PDF-26-PTBP1

Genes (21): APOB, CMPK1, FDPS, FTH1, GLRX3, GPI, IGFBP5, KPNB1, LASP1, MYH9, NUCLEOLIN, PARVA, PDIA4, PLEC, PPP2R1A, PTMS, RACK1, RPL10A, RPL7A, SFRP2, TMOD2
Column: Data_Sheet_2.PDF-27-RPS9

Genes (22): AEBP1, CALD1, COL11A1, COTL1, EIF2S1, EIF4G1, EMILIN1, ETF1, FKBP4, FLNB, GSS, HNRNPD, MXRA8, NASP, NID1, NPC2, PAFAH1B1, PDXK, RANBP1, RPS14, SERPING1, TLN2
Column: Data_Sheet_2.PDF-28-CSF1

Genes (19): ABI3BP, CAPNS1, CFL2, COPB2, FLNC, FUBP1, HK1, KARS1, NANS, OAF, PRKACB, RAB11B, RARRES2, RPS26, S100A4, SVEP1, TCP1, TKT, TXNL1
Column: Data_Sheet_2.PDF-29-RPL3

Genes (21): ACAT2, ANXA1, CALU, CDH2, CLTC, HNRNPDL, HSPB6, LTBP2, MAP1B, MYL12A, PA2G4, PFDN2, PGAM1, PRDX4, PSMA4, PSMB7, RAB1A, RACK1, RPS12, RSU1, XPO1
Column: Data_Sheet_2.PDF-30-CNN2

Genes (17): AHCY, AHSA1, APP, ARPC2, CD248, COQ10B, EIF3E, FBLN2, GSN, IGFBP2, MSN, PCMT1, PFN1, RPS16, RPS9, SEC23A, SOD3
Column: Data_Sheet_2.PDF-31-LOC119879604

Genes (18): C1QTNF5, CCT2, CCT8, CHRDL1, CRIP1, CTSB, FBN1, H1-5, ISOC1, LAMB1, PNP, PPIA, PSMA2, PSMD6, RPS5, SEPTIN11, SERPINB6, ST13
Column: Data_Sheet_2.PDF-32-Unnamed_0

Genes (21): ACTA1, ACTR1A, ANXA2, ATP6V1A, CDV3, DDX39B, HNRNPK, HNRNPL, MAT2A, NAP1L4, PLA2G7, PPP2R2A, PRDX1, PSMD4, RAP1B, RPS10, RPS18, SARS1, SNRPA, YWHAG, YWHAH
Column: Data_Sheet_2.PDF-33-LAMC1

Genes (17): AK2, ARF3, COL15A1, COL6A1, DARS1, DSTN, GANAB, HEXB, IGFBP6, LGALS3, PABPC1L, PSMA6, RPL13, RPS28, STMN1, TPM3, TUBA1C
Column: Data_Sheet_2.PDF-34-VPS35

Genes (22): COPA, CSTB, CTNNA1, CTSL, EHD1, G6PD, HARS1, LGALS7B, MDH1, MMP2, PAICS, PDIA3, PKM, PRDX2, PRDX6, PSMB3, RPS3A, RPS4X, SF1, TARS1, THBS2, YWHAE
Column: Data_Sheet_2.PDF-35-YWHAZ

Genes (23): C1S, C3, CAND1, CAST, CLTCL1, DDB1, EIF3A, FABP3, GOLM1, HARS1, ITGB1, LMAN2, MYL6, NUTF2, PGM1, RAN, RARS1, RCN1, RPL13, RPL18, SNRNP70, TGFBI, ZYX
Column: Data_Sheet_2.PDF-36-HSPA5

Genes (22): ADA, CDC37, CNN1, COPB1, COPS2, CRYZ, EDIL3, EEF1B2, ENPP2, GNPDA1, IMPDH2, IPO5, LAMA4, LTBP4, OLFML3, PCNA, PIR, RARRES1, SBSN, SSB, TALDO1, TPM2
Column: Data_Sheet_2.PDF-37-CNDP2

Genes (20): BPNT1, COL12A1, COL14A1, COL6A3, CSE1L, EIF5, FBLN5, FHL1, H1-3, IMPA1, MRC2, MYH7B, NSFL1C, PDGFRB, POSTN, PSMA2, SF3A1, SF3B3, STMN1, TPP1
Column: Data_Sheet_2.PDF-38-GAP43

Genes (21): ALDH9A1, ANGPTL1, ARL3, CKM, DCTN2, GALM, GART, GPS1, ITIH5, LACTB2, LTBP4, MFAP2, MYL11, PAMR1, PLBD2, PRMT1, PSMD1, SF3B2, SLC1A5, VPS29, WFIKKN1
Column: Data_Sheet_2.PDF-39-ARF4

Genes (22): ABCE1, ACY1, ADAM12, ADM, ATP1A1, CNOT12, CZIB, DDAH1, DPP7, EIF3M, EPRS1, HSPA13, IRGQ, ISLR, MMP14, MYL1, NCAM1, OLA1, SEC24D, SNX5, SUMO1, VARS1
Column: Data_Sheet_2.PDF-40-PSPH

Genes (20): CCT3, CPXM1, CRK, CUTA, EIF5B, F5, FUCA1, HMGB2, MAN1A1, NUMA1, PACSIN2, PAFAH1B3, PFDN6, PTMA, RPL13A, RPL8, RUVBL2, TGFBR3, UBE2N, VBP1
Column: Data_Sheet_2.PDF-41-PAMR1

Genes (20): ANP32A, AP1G1, APRT, ATP6V1B2, B4GAT1, BTD, COPS7A, ECM2, FSTL3, HGFAC, HNRNPR, HSPA9, IL33R, PM20D2, RPL26, RPL7, RPS15A, SEC24D, SLC3A2, SSC5D
Column: Data_Sheet_2.PDF-42-Unnamed_0

Genes (21): ADAM10, CAPN1, CNN3, F2, FHL2, G6PD, GSTO1, HDLBP, HSPH1, ITGA5, LRP8, MATR3, NAPA, NID1, PCOLCE2, PPP1CB, PRAM1, PTPA, RTRAF, RUVBL1, TTLL12
Column: Data_Sheet_2.PDF-43-ADIRF

Genes (21): ATP5F1B, BIN1, CAVIN3, CCT8, CDH13, COL18A1, COPS8, ESM1, FHL3, ITIH1, MCTS1, MXRA5, MYH4, NPEPL1, PAIP1, PRELP, PSMD3, PTGFRN, RCN3, SEMA7A, SRI
Column: Data_Sheet_2.PDF-44-C7

Genes (20): ADH5, AIFM1, CBR1, EIF3I, EPB41L2, FNDC1, GLB1, LXN, MYH1, MYH8, NAGLU, PHPT1, RAC1, RIDA, RNPEP, SQSTM1, TBCB, TPD52L2, TUBB6, UGGT1
Column: Data_Sheet_2.PDF-45-PGM5

Genes (22): ADAMTS1, ADSL, ATP5F1B, BSG, CASP14, CLN5, CTH, CTSH, DLST, ENAH, ERP44, GALNT2, HAGH, MYH2, PDGFRL, PPL, PRKAR2A, RNASET2, SAA1, SHMT2, TNFAIP6, TPP2
Column: Data_Sheet_2.PDF-46-DNAJC8

Genes (23): AP2A2, APLP2, ATP5F1D, C5, CA2, COLEC12, DDX3X, EML1, HBQ1, HYAL1, LGMN, LTF, MAN2B1, MAPK3, MMP12, MMP9, OLFML1, PAM, PLCL2, PLXDC2, SCARF2, SERPIND1, TGM2
Column: Data_Sheet_2.PDF-47-Unnamed_0

Genes (22): ADSS2, ANXA8L1, CD93, CDH5, CIAPIN1, EHD4, ESD, HMGCS1, IARS1, ITGB1, KRT7, LOXL3, LZTFL1, MMP1, MST1, NPTX1, OLA1, PSMD14, SMOC1, STAB1, TCN2, TFPI
Column: Data_Sheet_2.PDF-48-spink5

Genes (18): ARHGDIB, C6, FAH, IMMT, IST1, KRT38, MAMDC2, MARS1, PECAM1, PLVAP, PPM1F, PPP3CB, PROCR, RTCB, SEPTIN10, SNRNP200, SNU13, SRRT
Column: Data_Sheet_2.PDF-49-NIBAN2

Paper: PMC11006985
